Paper: PMC9924087
Gene lists read by software from the paper's tables and supplementary files (Rummagene). Names were converted to human gene symbols, whatever the organism studied; row order is not kept.

Column: DataSheet_1.xlsx-S4-Sig_Prot_Serum_Intragroup-Unnamed_1
Caption: (serum) and 333 (skin) proteins using PeakView 2.1 (SCIEX®) at 1% FDR cut-off ( **Supplementary File 1; Tables S2, S3**)  Click here for additional data file
Genes (26): ATP5MK SERPINC1 A2M LUM ECM1 ITIH4 KIF12 INTS4 PLG ALB CFI ACTG1 C5 GC APOH C4BPA CD59 CLEC3B VPREB1 TF KRT5 C4A SERPING1 CFB GPX3 KRT6A

Column: DataSheet_1.xlsx-S4-Sig_Prot_Serum_Intragroup-Unnamed_7
Caption: (serum) and 333 (skin) proteins using PeakView 2.1 (SCIEX®) at 1% FDR cut-off ( **Supplementary File 1; Tables S2, S3**)  Click here for additional data file
Genes (41): FN1 GC C8B VWF APOH C4A SERPING1 F5 JCHAIN LRG1 SHBG A2M F9 SERPINF1 KRT5 PLG CD5L IGFALS SERPINC1 CP ITIH4 GPX3 KRT6A F2 AGT ECM1 LUM PEPD VTN CFP ALB ACTG1 SERPINA10 APOB TF ITIH3 LBP C5 APOA4 THBS1 CFH

Column: DataSheet_1.xlsx-S4-Sig_Prot_Serum_Intragroup-Unnamed_13
Caption: (serum) and 333 (skin) proteins using PeakView 2.1 (SCIEX®) at 1% FDR cut-off ( **Supplementary File 1; Tables S2, S3**)  Click here for additional data file
Genes (17): PON1 APOA1 VPREB1 CFB F13B LBP A2M SERPING1 KRT5 AGT KRT6A SERPINA1 C4BPA LRG1 F5 C3 CD5L

Column: DataSheet_1.xlsx-S4-Sig_Prot_Serum_Intragroup-Unnamed_19
Caption: (serum) and 333 (skin) proteins using PeakView 2.1 (SCIEX®) at 1% FDR cut-off ( **Supplementary File 1; Tables S2, S3**)  Click here for additional data file
Genes (33): LRG1 ACTG1 PEPD KRT5 INTS4 SERPINA1 FETUB KRT6A A2M FN1 ITIH3 CP VWF THBS1 PLG JCHAIN FGA LUM ITIH4 TF APOA4 C8G APOC3 C4A APOA2 AGT CD5L APOB OSBPL11 CLEC3B LBP HPX C3

Column: DataSheet_1.xlsx-S6-Sig_Prot_Skin_Intragroup-Unnamed_1
Caption: (serum) and 333 (skin) proteins using PeakView 2.1 (SCIEX®) at 1% FDR cut-off ( **Supplementary File 1; Tables S2, S3**)  Click here for additional data file
Genes (79): PDIA4 PNP SERPINF1 TGFBI SH3BGRL3 HNRNPA2B1 HNRNPD FGG EEF2 SLC4A1 PDIA3 COL3A1 TNXB HSPA4 APOA2 HSPB1 LUM ALDH2 HSPA9 DCN MYL6 AHNAK2 HNRNPK S100A7 ATP5F1B ACTN4 ANXA7 RPS28 GAPDH CFL1 PARK7 BLVRB ECHDC1 HSPE1 ANXA8L1 KRT3 FLNA CLEC3B OGN YWHAE OLFML3 C3 SERPINC1 HSPA2 ATP5F1A SPTAN1 FGA ATP5MK CA2 PRELP LCP1 C4A LMNA ANXA4 MDH1 CYB5R3 S100A4 APOA1 COL12A1 MYLK AHCY SEPTIN6 ANXA6 COL6A3 MTPN KRT17 FGB APOH ANXA2 IGL PRDX1 PKM ALB CUTA XPNPEP1 COL6A1 RAB15 COL6A2 CORO1B

Column: DataSheet_1.xlsx-S6-Sig_Prot_Skin_Intragroup-Unnamed_7
Caption: (serum) and 333 (skin) proteins using PeakView 2.1 (SCIEX®) at 1% FDR cut-off ( **Supplementary File 1; Tables S2, S3**)  Click here for additional data file
Genes (90): HNRNPK COL6A3 IGL C3 SEPTIN6 APOH TAGLN OGN TGFBI APOA2 APOA4 COL1A1 MYL6 PRELP NAXE LUM CYB5R3 POSTN SLC4A1 KRT1 CAVIN1 SERPINH1 PSAPL1 ALDH2 COL6A2 ANXA4 COL12A1 CSRP1 HSPA5 IGK FGA BGN TUBB4B HSPA4 ACTG2 PGD CLEC3B TUBA1A FGG ARSB CA2 ACTN4 TMEM109 APOA1 ECHDC1 PKM VAT1 PCOLCE CDH1 FHL1 TLN1 COL3A1 TUBB AHNAK ATP5F1B DCN TNXB VCL HNRNPU CNN1 KRT3 S100A4 KRT17 ITIH4 COL6A1 ACTB LMNA SERPINA1 TXN PARK7 PDIA3 A2M USP5 TF ATP5F1A ARF3 SPTBN1 FLNA COL6A5 BLVRB HNRNPAB GAPDH ATP5MK AHCY ANXA2 MTPN VIM AHNAK2 HSPB1 PEBP1

Column: DataSheet_1.xlsx-S6-Sig_Prot_Skin_Intragroup-Unnamed_13
Caption: (serum) and 333 (skin) proteins using PeakView 2.1 (SCIEX®) at 1% FDR cut-off ( **Supplementary File 1; Tables S2, S3**)  Click here for additional data file
Genes (57): COL1A2 CAMTA1 BGN TNXB MYL6 APOA1 ATP5MK NAXE HSPA5 RPS28 CORO1B P4HB PCOLCE HSPA9 HSPE1 LUM COL1A1 FBN1 OGN CA2 QDPR GOT1 CYB5R3 SIGLEC15 COL6A5 TAGLN BLVRB PCBP1 POSTN VIM HSPB1 PGK1 COL12A1 GAPDH SOD3 ANXA6 MDH1 ARF3 APOH PRELP TUBA1A ALDH3A2 TAGLN2 ECHDC1 ALDH2 CUTA YWHAE COL6A2 PSAP HNRNPD ACTB DCN ATP5F1A COL3A1 PDIA4 SERPINH1 KRT17

Column: DataSheet_1.xlsx-S6-Sig_Prot_Skin_Intragroup-Unnamed_19
Caption: (serum) and 333 (skin) proteins using PeakView 2.1 (SCIEX®) at 1% FDR cut-off ( **Supplementary File 1; Tables S2, S3**)  Click here for additional data file
Genes (82): ANXA4 FGA CYB5R3 PRELP SIGLEC15 SEPTIN6 PARK7 DCN IGK CAPN1 COL3A1 SERPINH1 KRT17 FGG ATP5F1A CA2 ALB SLC4A1 TUBA1A POSTN ACTG2 SERPINC1 MYL6 OGN PPIA HNRNPAB PGM5 F13A1 SPTBN1 LUM HSPB1 TF FGB COL6A3 ADH5 ANXA2 KRT3 PCOLCE SERPINF1 SELENBP1 AHNAK KRT1 HSPA5 PSAP LMNA TAGLN CNN1 PGD COL6A1 PGK1 COL12A1 HNRNPD CDC42 AHCY HSPA9 ACTN4 ARF3 BLVRB APOH ECHDC1 HSPA4 VAT1 CORO1B FBN1 COL6A5 PEBP1 PKM A2M CFL1 PLS3 CAVIN1 IGL ACTB HSPA8 RPS28 ANXA8L1 GAPDH CLEC3B TXN COL6A2 QDPR APOA1

Column: DataSheet_1.xlsx-S8_Sig_Prot_RvsS_Serum-Unnamed_1
Caption: (serum) and 333 (skin) proteins using PeakView 2.1 (SCIEX®) at 1% FDR cut-off ( **Supplementary File 1; Tables S2, S3**)  Click here for additional data file
Genes (40): CPB2 C3 CFH TF SERPINA1 SERPING1 PON1 C4BPA SERPIND1 VWF HPX CD59 APOA4 CLEC3B ECM1 PEPD VPREB1 HBB GC F9 ATP5MK LRG1 KRT6A C1QA ADIPOQ A2M C4A CFB KRT5 SERPINC1 APOB ALB PPBP F13B SERPINA7 FETUB CFD CFP IGFALS APOA1

Column: DataSheet_1.xlsx-S8_Sig_Prot_RvsS_Serum-Unnamed_7
Caption: (serum) and 333 (skin) proteins using PeakView 2.1 (SCIEX®) at 1% FDR cut-off ( **Supplementary File 1; Tables S2, S3**)  Click here for additional data file
Genes (30): VWF SERPINC1 A2M CFB APOC3 LUM F12 CFP APOA1 F9 TF PPBP KRT6A GC AGT CD59 ANKRD26 CLEC3B APOH KRT5 A1BG APOB HPX ITIH4 FETUB VPREB1 PLG LBP SERPIND1 ALB

Column: DataSheet_1.xlsx-S8_Sig_Prot_RvsS_Serum-Unnamed_13
Caption: (serum) and 333 (skin) proteins using PeakView 2.1 (SCIEX®) at 1% FDR cut-off ( **Supplementary File 1; Tables S2, S3**)  Click here for additional data file
Genes (17): SERPINA10 A2M PLG HPX ITIH4 APOH SERPINC1 VTN ALB INTS4 APOA1 ATP5MK CD14 PEPD CFB SERPINA7 F9

Column: DataSheet_1.xlsx-S10-Sig_Prot_Skin_RvsS-Unnamed_1
Caption: (serum) and 333 (skin) proteins using PeakView 2.1 (SCIEX®) at 1% FDR cut-off ( **Supplementary File 1; Tables S2, S3**)  Click here for additional data file
Genes (46): FGB ARSB APOA1 CUTA VIM IPO5 AHNAK2 TLN1 SERPINH1 CORO1B GDI2 APOH PYGL PNP LASP1 IGK ANXA2 PDIA3 ANXA11 CDC42 CDH1 HNRNPU ATP5F1B HNRNPK FGA ADH5 PARK7 KRT3 HSPA8 F13A1 KRT17 DCN BLVRB CAPNS1 AEBP1 MYL6 COL1A1 ALDH2 CYB5R3 ACTN1 SERPINC1 CA2 ALB HSPA4 KRT1 COL6A2

Column: DataSheet_1.xlsx-S10-Sig_Prot_Skin_RvsS-Unnamed_7
Caption: (serum) and 333 (skin) proteins using PeakView 2.1 (SCIEX®) at 1% FDR cut-off ( **Supplementary File 1; Tables S2, S3**)  Click here for additional data file
Genes (69): AHCY OLFML3 FETUB POSTN F13A1 PCOLCE SH3BGRL3 ATP5F1B FGA SERPINF2 HSPA9 ACTG2 PDIA6 PGK1 FGG IGL IGK PEBP1 PARK7 HSPA2 PKM S100A7 PNP NIBAN1 PDIA4 ARF3 HP1BP3 ENO1 TPI1 ARSB PGD CAMTA1 HNRNPK ANXA2 PRELP ANXA8L1 CUTA COL6A2 COL1A2 FBN1 CORO1B KRT17 YWHAE SERPINB5 BLVRB SEPTIN6 MYL6 A2M PCBP1 TUBA1A KRT1 APOA1 LCP1 ACTB TTR ALB MYLK COL1A1 S100A4 CAPNS1 ACTN4 AK1 SPTAN1 RPS28 BGN LMNA SPTA1 P4HB ATP5MK

Column: DataSheet_1.xlsx-S10-Sig_Prot_Skin_RvsS-Unnamed_13
Caption: (serum) and 333 (skin) proteins using PeakView 2.1 (SCIEX®) at 1% FDR cut-off ( **Supplementary File 1; Tables S2, S3**)  Click here for additional data file
Genes (60): SPTBN1 ALDH2 GDI2 ALB MYL6 CLEC3B ECHDC1 KRR1 HNRNPAB KRT3 NSFL1C HSPA5 ANXA8L1 CA2 PARK7 TGFBI SELENBP1 ACTB HSPA4 USP5 KRT1 IGK KRT17 PSAPL1 IGL PNP TUBB4B FGB ANXA4 A2M COL3A1 FGA FHL1 CAVIN1 F13A1 AHNAK PCOLCE FLNC BGN PFN1 DDX6 PKM ACTN1 SERPINF1 FETUB ITIH4 TAGLN PLEC S100A4 SLC4A1 ANXA2 VIM LCP1 CFL1 CORO1B COL14A1 SOD3 FGG COL1A1 COL6A2
